Paper: PMC13669344 (part 10 of 11)
Gene lists read by software from the paper's tables and supplementary files (Rummagene). Names were converted to human gene symbols, whatever the organism studied; row order is not kept.

Column: 41467_2026_76814_MOESM4_ESM.xlsx-TREM2_macrophage_gene_signa-Unnamed_21
Genes (202): ACKR3, ACTB, ADAM28, ADCK2, ALCAM, ALOX5AP, ANKH, ANTXR1, AP1S2, APEX1, ARHGAP9, ARHGDIB, ARL5A, ARL6IP4, ARL6IP5, ARPC1B, ARRDC3, ATP6V1B2, ATP8B4, AXL, B3GNT5, BCAS2, BCL2, BHLHE41, BIN1, C3, CACNA2D4, CAMK1, CAP1, CAPG, CCDC85B, CCL4L2, CCND1, CCNH, CD300A, CD69, CD74, CD81, CD83, CD9, CDC42SE1, CEBPD, CFL1, CISD3, CITED2, CKLF, CKS2, CLDN1, CLEC5A, CLEC7A, CMTM3, CNPY3, CORO1A, COTL1, CSF2RA, CST3, CTNND1, CX3CR1, CXCR4, DCK, DDIT4, DPYSL2, DUSP1, ENTPD1, EPB41L2, ETV5, FILIP1L, FOS, FOXN3, FSCN1, GAPT, GATM, GLS, GPR183, GPRIN3, GPX1, GSN, HERPUD1, HIF1A, HLA-DMB, HLA-DQB1, HLA-DRA, HLA-DRB1, HLA-DRB5, HMGB2, HMGN1, HNRNPH1, HPGDS, HTRA1, ID2, IFNGR2, IFRD1, IL13RA1, IRF8, ITM2B, JAZF1, JUN, KLF4, KLF6, LAT2, LITAF, LPAR5, LPAR6, LPCAT2, LPGAT1, MAFF, MEF2A, MEF2C, MGAT4A, MIF, MPC2, MSR1, MTDH, NDRG2, NDUFB2, NLRP3, NPC2, NR4A2, NUCKS1, NUDT14, OGFRL1, OLFML3, P2RY13, PADI2, PAK1, PALD1, PDPN, PEA15, PFN1, PKIB, PKM, PLAU, PLD4, PLEK2, PLP2, PLXDC2, PPT1, PRDM1, PSME2, PTGER4, PTGS1, PTP4A1, PTTG1IP, PYURF, RAC1, RB1, RGS1, RGS10, RGS16, RGS19, RHEB, RHOB, RHOC, RHOG, RNASET2, RNF144B, RPS6KA3, SAP30, SELENOH, SELENOM, SERPINF1, SET, SGK1, SH3KBP1, SLC12A5, SLC1A3, SLC4A7, SLC8A1, SPP1, SPPL2A, SRP9, SRSF7, SSR1, ST3GAL6, SUSD3, SVBP, TACSTD2, TAX1BP3, TCF4, TGFBR1, TM6SF1, TMEM107, TMEM109, TMEM14C, TOB1, TPI1, TRA2B, TREM2, TSC22D3, TSPAN33, UBL3, USP53, VASH1, VOPP1, YWHAE, YWHAH, ZC3HAV1, ZFAND5, ZFP36, ZFP36L1, ZFP36L2, ZNF618

Column: 41467_2026_76814_MOESM4_ESM.xlsx-TREM2_macrophage_gene_signa-Unnamed_22
Genes (332): A2M, ABRACL, ACADVL, ACP5, ACTB, ACTG1, ACTR3, AKR1A1, AKR1B1, ALCAM, ALDOA, ANAPC11, ANXA11, ANXA2, ANXA5, AP2S1, AP3S1, APLP2, APOC1, APOE, ARHGAP18, ARHGDIA, ARL6IP1, ARPC1B, ARPC2, ARPC4, ARPC5, ASAH1, ATOX1, ATP1B1, ATP1B3, ATP6AP1, ATP6AP2, ATP6V0B, ATP6V0D1, ATP6V0E1, ATP6V1B2, ATP6V1F, ATP6V1G1, ATRAID, AURKAIP1, B2M, BAX, BCAP31, BEX4, BLVRB, BRI3, BSG, CALM3, CALR, CAP1, CAPG, CAPZA1, CAT, CCDC88A, CCL18, CD164, CD36, CD44, CD52, CD53, CD59, CD84, CD9, CDC37, CDC42, CFL1, CHCHD10, CHCHD2, CHI3L1, CHIT1, CISD2, CITED2, CLTA, COMT, CORO1B, COX14, COX17, COX5A, COX6A1, COX6C, COX8A, CPM, CREG1, CSTB, CTSA, CTSB, CTSD, CTSS, CTSZ, CUTA, CYBA, CYP27A1, CYSTM1, DAB2, DAD1, DBI, DDAH2, DHRS9, DNAJC8, DNPH1, DRAP1, DSTN, DYNLL1, DYNLRB1, EIF4G2, EIF5, EIF5A, EMP1, ENO1, ENY2, EPB41L2, EVL, FABP4, FABP5, FBP1, FDX1, FERMT3, FGR, FKBP1A, FKBP8, FLNA, FTH1, FTL, FUCA1, GAPDH, GLIPR2, GLUL, GNAI2, GNAI3, GPNMB, GPX1, GPX4, GRB2, GRN, GSTO1, GTF3A, GUK1, GUSB, GYPC, HADHB, HEXB, HLA-A, HM13, HMGN1, HNRNPC, HSP90B1, HSPA5, HSPA8, HSPB1, IFNGR2, IGSF6, IL1RN, INSIG1, IQGAP1, ITGB1, ITGB2, KDELR2, LAMP1, LAMTOR5, LAPTM5, LCP1, LDHA, LGALS1, LGALS3, LGALS9, LGMN, LILRB4, LIMS1, LIPA, LITAF, LMAN2, LRP1, LRPAP1, LRRFIP1, LSM4, LSP1, LTA4H, LY6E, M6PR, MFSD1, MGAT1, MGLL, MGST3, MMP9, MOB1A, MRPL20, MSN, MSR1, MTPN, MYDGF, MZT2B, NAGK, NCF2, NDUFA13, NDUFA2, NDUFAB1, NDUFAF3, NDUFB2, NDUFB4, NDUFB9, NDUFC2, NDUFS5, NDUFS6, NEDD8, NENF, NOP10, NPC2, NUPR1, OAZ1, OS9, OSTC, P4HB, PDIA3, PDIA6, PEBP1, PFN1, PGAM1, PGK1, PHLDA1, PHPT1, PKM, PLA2G7, PLBD1, PLD3, PLEK, PLIN2, POMP, PPDPF, PPIA, PPP1CA, PRDX1, PRDX5, PRDX6, PSAP, PSMA4, PSMA7, PSMB3, PSMB6, PSMD8, RAB13, RAB1A, RAB2A, RAB7A, RABAC1, RARRES1, RGCC, RGS1, RHEB, RHOC, RHOG, RNF13, RNF7, RNH1, RSL1D1, RTN4, S100A11, SCARB2, SDC2, SDCBP, SDF2L1, SDS, SEC61B, SERBP1, SET, SF3B5, SH3BGRL, SH3BGRL3, SH3GLB1, SLIRP, SMS, SNRPB, SNX3, SOD2, SPARC, SPCS2, SPI1, SPP1, SQSTM1, SRP14, SSR3, SSU72, STMN1, STX7, SYNGR2, TALDO1, TFRC, TGIF1, TGOLN2, TIMM13, TIMM8B, TIMP2, TIMP3, TMBIM6, TMED10, TMED2, TMED9, TMEM147, TMEM230, TMEM59, TMSB4X, TPM4, TPP1, TRAM1, TRAPPC1, TREM2, TRMT112, TSC22D1, TSPO, TUBA1A, TUBA1B, TUBB, TXN, TYROBP, UBB, UBE2I, UBE2L3, UCP2, UFC1, UQCR10, UQCRC2, UQCRFS1, UQCRQ, USF2, VDAC1, VIM, VPS29, WDR1, YBX1, YWHAQ, YWHAZ, ZYX

Column: 41467_2026_76814_MOESM4_ESM.xlsx-TREM2_macrophage_gene_signa-Unnamed_23
Genes (431): ABCD2, ABHD12, ACACA, ADAR, ADARB1, AGPAT2, ALDOA, ANKH, ANXA3, AP2S1, APBB2, APLP2, APOE, APRT, ARAP2, ARHGDIA, ARHGEF7, ARL11, ARL3, ARPC1B, ARPC3, ARPC5, ARRDC4, ASB10, ASPNAT, ATF3, ATN1, ATOX1, ATP1B3, ATP5F1D, ATP5F1E, ATP5ME, ATP5MF, ATP5PD, ATP6V0B, ATP6V0C, ATP6V0E1, ATP6V1A, ATP6V1C1, ATXN10, AXL, AZIN1, B2M, BAG1, BAIAP2L2, BCL2, BCL2A1, BOLA2, BSG, BST2, C3AR1, CADM1, CAPG, CCL23, CCL3, CCL4, CCL8, CCT2, CD180, CD22, CD34, CD37, CD48, CD52, CD74, CD83, CD84, CD9, CDC42EP3, CDK4, CEBPA, CH25H, CHMP6, CHPT1, CHST1, CHST11, CLEC7A, CLIP1, CLIP2, CLN5, CMTM3, CNDP2, COL4A1, COTL1, COX4I1, COX6A1, COX6A2, COX6B1, COX6C, COX7A2, COX7A2L, COX7B, COX8A, CPD, CREB3L2, CREG1, CRIP1, CRLF2, CRTAP, CSF1, CSF2RA, CSF3R, CST7, CSTB, CTDNEP1, CTSA, CTSB, CTSD, CTSS, CTSZ, CUTA, CUX1, CXCL16, CYBA, CYBB, CYP4V2, DBI, DDOST, DDRGK1, DDX31, DHCR7, DHRS3, DHX32, DLD, DNAJB14, DNAJC15, DPP7, DTNBP1, EBPL, ECHS1, EEF1B2, EEF1D, EEF2, EFR3A, EGR2, EIF2A, EIF3B, EIF3E, EIF3F, EIF5A, ELL2, ENPP1, ENPP2, ERGIC3, FAM174A, FAM20C, FAU, FCER1G, FCGR3B, FGL2, FRRS1, FTH1, FTL, FUCA1, FUNDC2, GABARAP, GALC, GALNT3, GBA1, GDE1, GGH, GLB1, GLIPR1, GLRX3, GLTP, GM2A, GNAS, GNG12, GNPTAB, GNS, GOLGA3, GOT1, GPI, GPNMB, GPR65, GRINA, GRN, GTF3C4, GUSB, HCFC1R1, HEXA, HIF1A, HINT1, HLA-DMA, HLA-DOB, HLA-DQB1, HSD17B12, HVCN1, IFI16, IFIT2, IFNAR2, IGF1, IL1B, IL4I1, ILDR2, ITGAX, ITGB2, ITM2B, ITM2C, JTB, KCNJ2, KIAA1217, KIDINS220, KLHL6, LAG3, LAMP1, LAT2, LDHA, LGALS3BP, LGI2, LIPA, LITAF, LMBRD2, LRPAP1, LRRC8D, LSP1, LYZ, LYZL4, MAGED1, MAMDC2, MBLAC2, MED28, MFGE8, MFSD1, MIF, MPEG1, MRPL27, MT2A, MTHFS, MTMR2, MYO1E, MYO1F, NAGLU, NAMPT, NAP1L1, NAPA, NCBP2AS2, NCEH1, NDUFA13, NDUFA2, NDUFA3, NDUFB11, NDUFB5, NDUFB9, NDUFS6, NDUFV3, NFE2L2, NME1, NME2, NOL8, NOP58, NPC2, NPM1, NPNT, NRP1, NSMCE1, NSMCE4A, NUCB1, OST4, OXCT1, PADI2, PCNA, PDHB, PEA15, PEDS1, PFDN5, PGAM5, PGK1, PGLS, PKIB, PLBD2, PLD3, PLEK, PLEKHA1, PLEKHM2, PLIN2, PLXDC2, PMP22, POGK, POMP, PON3, PPFIA4, PPIB, PPP1R11, PPT1, PRDX1, PRDX4, PRDX5, PRDX6, PSAP, PSAT1, PSME1, PSME2, PTPRC, RAB11FIP5, RAB5C, RAMP1, RAP2A, RAP2B, RASSF3, RENBP, RHEB, RNASEK, RNASET2, RNF149, RNF150, RPL10A, RPL13, RPL18A, RPL22, RPL23, RPL24, RPL30, RPL32, RPL34, RPL35, RPL35A, RPL37, RPL37A, RPL38, RPL39, RPL5, RPL6, RPL7, RPL8, RPLP0, RPLP1, RPLP2, RPN2, RPS11, RPS14, RPS15, RPS15A, RPS16, RPS19, RPS20, RPS21, RPS24, RPS25, RPS27A, RPS27L, RPS28, RPS29, RPS4X, RPS5, RPS9, RRAGC, S1PR1, SCAND1, SCD, SCPEP1, SDC3, SDCBP, SDF2L1, SDF4, SERPINE2, SH3BGRL3, SH3KBP1, SHISA5, SIVA1, SLAMF9, SLC11A1, SLC15A3, SLC16A3, SLC1A2, SLC23A2, SLC25A25, SLC44A1, SNAP47, SNRPB, SNX3, SOAT1, SOCS6, SOD1, SPEG, SPP1, SREBF2, SRGN, SSH1, SSR4, ST14, ST6GAL1, ST8SIA6, STIM2, STX7, SULF2, SYNGR1, TAGLN2, TAPBP, TEP1, TGFBR2, THBS1, TIMM13, TIMM9, TIMP2, TLR2, TMBIM1, TMED3, TMEM106A, TMEM154, TNIP2, TOMM7, TPD52, TPI1, TPP1, TPT1, TREM2, TRIM32, TSPO, TTF1, TTR, TUBA1C, TXN, TXNDC16, TXNDC17, TYROBP, UBL5, UCP2, UPP2, UQCR10, UQCR11, UQCRH, USE1, USP12, VDAC2, VEGFB, VKORC1, VPS13C, ZDHHC21, ZFYVE21, ZHX1-C8orf76

Column: 41467_2026_76814_MOESM4_ESM.xlsx-TREM2_macrophage_gene_signa-Unnamed_24
Genes (105): ACP5, ACTB, ACTG1, ADORA3, AKR1A1, AKR1B1, ALDH2, ALOX5AP, ANXA2, APOC1, APOE, ARPC1B, ARPC3, ATP6V0B, ATP6V1F, B2M, C1QA, C1QB, C1QC, C3, CAPG, CD74, CD9, COX5A, CPVL, CST3, CTSB, CTSC, CTSD, CTSH, CXCL10, CXCL16, CXCL9, CYBA, DNASE2, FABP5, FCER1G, FCGR1A, FCGR2B, FCGR3A, FTL, GABARAP, GPNMB, GPX1, GRN, HLA-A, HLA-C, HLA-DMA, HLA-DMB, HLA-DQB1, HLA-DRA, HLA-DRB1, HLA-DRB5, HMOX1, IGSF6, IL18, LAP3, LAPTM5, LGALS3, LILRB4, LIPA, LITAF, LY86, LYZ, NPC2, OLFML3, PKIB, PLD4, POLD4, PPA1, PRDX1, PRDX3, PSAP, PSMB10, PSMB9, PSME2, PYCARD, RGS10, RHOA, RHOG, RNF130, S100A11, SCIN, SCPEP1, SERPINA1, SERPINF1, SLAMF8, SLC25A5, SLC7A7, SMCO4, SNX10, SPP1, STAT1, SYNGR2, TMEM176B, TNFSF13, TNFSF13B, TREM2, TSPO, TUBA1B, TUBB, TYROBP, UBE2L6, UCP2, VAMP8

Column: 41467_2026_76814_MOESM4_ESM.xlsx-TREM2_macrophage_gene_signa-Unnamed_25
Genes (435): A2M, ABCA1, ABCC5, ABR, ACAP2, ACE, ACP2, ACP5, ADAM10, ADAP2, AFF1, AGO1, AHCY, AHNAK, AK2, AKAP11, ALDH1A1, ALDH3B1, ALOX5, ANAPC4, ANXA2, AP1B1, APLP2, APOC1, APOE, AQR, ARAP1, ARCN1, ARF3, ARHGAP10, ARHGAP17, ARHGAP18, ARHGEF11, ARHGEF40, ARL11, ARPC4, ARPC5, ARPIN, ARPP19, ASAH1, ATG7, ATM, ATP6AP1, ATP6AP2, ATP6V0D2, ATRN, AXL, BCAP31, BIRC6, BIRC7, BLOC1S2, BLTP2, BLVRA, BLVRB, BTK, C1QA, C1QB, C1QC, C3AR1, CA2, CALM2, CALM3, CALR, CAMKK2, CAPG, CAPRIN1, CCDC152, CCDC47, CCNYL1, CD14, CD163, CD36, CD4, CD81, CD84, CD9, CEBPZOS, CES1, CFD, CHCHD6, CHD4, CHRNA1, CHURC1, CLCN7, CLPX, CLTC, CMKLR1, CMPK1, CMTM7, CNDP2, COLEC12, COLGALT1, COPB2, COPG1, CREG1, CRTAP, CSTB, CTNNB1, CTSB, CTSD, CTSS, CTSZ, CUL4A, CXCL12, CYB561A3, CYBB, CYFIP1, CYP27A1, DAB2, DAP, DAPK1, DCAF11, DCTN1, DCTN2, DDB1, DDX5, DENND4C, DHRS9, DLD, DMXL2, DNAJC5, DNASE2, DOCK10, DPEP2, DPP7, DPP9, DST, DYNC1I2, ECHS1, EHBP1L1, EIF2B1, EIF2S1, EIF4EBP1, EIF4G1, EMC3, EPB41L2, ERP29, EXOC3, FABP3, FARP1, FCGR2B, FCHO2, FEZ2, FIS1, FMNL3, FN1, FOLR2, FRMD4A, FTH1, FTL, FTSJ3, FUCA1, FUCA2, GAA, GABARAP, GAK, GALC, GALM, GCHFR, GGA2, GLG1, GLMP, GM2A, GMFG, GNB4, GNPTAB, GNS, GPI, GPNMB, GPX1, GRN, GSN, GSR, GSS, H6PD, HECTD3, HEXA, HEXB, HIPK3, HLA-G, HM13, HMG20B, HPCAL1, HS3ST2, HSD17B4, HUWE1, IL18, INF2, IQGAP2, ITGB1, ITPK1, ITPR2, ITPRIPL2, ITSN1, JAKMIP2, KCNJ5, KCNMA1, KCTD12, KLHDC8B, KPNB1, LAPTM5, LGALS1, LGALS3, LGMN, LILRB4, LIPA, LMAN2, LRP1, LY86, LYL1, MACF1, MAF, MAFB, MANBA, MARCKS, MARCO, MBP, ME1, MERTK, MFN2, MFSD1, MFSD12, MGLL, MICAL1, MPP1, MR1, MS4A4A, MS4A6A, MS4A7, MSN, MSR1, MTIF3, MTMR10, MTR, MTSS1, MYO1C, MYO1E, MYO1F, MYO5A, NAGA, NAGK, NAPA, NCBP2, NCSTN, NDUFB1, NDUFB5, NDUFS2, NECAP2, NENF, NHLRC3, NONO, NOTCH2, NPC2, NPL, NRP2, NTAN1, NUCB1, NUMA1, NUPR1, OS9, OSBP, OSBPL11, OSBPL1A, P2RX4, P4HB, PAIP2, PARP4, PDHA1, PDXDC1, PDXK, PECAM1, PGPEP1, PHKB, PIK3AP1, PLA2G15, PLCB2, PLD3, PLEKHM2, PLIN2, PNKD, POLR2L, PPP1R21, PPP2CB, PPT1, PRCP, PRDX1, PRKACB, PRKAG1, PRKAR1A, PRKCSH, PRKDC, PRPF6, PRPF8, PSAP, PSMC2, PSMD13, PSMD8, PSME4, PTPA, PTPRJ, PTTG1IP, PYGB, PYGL, RAB42, RAB6A, RAP2B, RARRES1, RBM28, REEP5, RHOC, RNASE1, RNASE6, RNASEH2B, RNASET2, RNF130, RPS6KA1, RTCB, RXRA, SAMHD1, SARAF, SASH3, SCAMP2, SCARB2, SCD, SCP2, SDC3, SDCCAG8, SEC13, SEC31A, SEC63, SEL1L, SELENOP, SERPINB6, SETDB2, SGK1, SGPL1, SH2B3, SIGLEC1, SLC11A2, SLC18B1, SLC1A3, SLC29A1, SLC2A5, SLC30A1, SLC36A1, SLC37A2, SLC38A6, SLC39A7, SLC40A1, SLC46A3, SLC47A1, SLC9A7, SLCO2B1, SLF2, SMG1, SMS, SNRNP200, SNX17, SNX18, SNX4, SNX5, SNX6, SP1, SPCS3, SPP1, SPPL2A, SPTSSA, SRP72, SSR3, STARD7, STOM, STT3A, STX12, STX7, SURF4, SYNRG, TANC2, TBC1D14, TBC1D2B, TBC1D5, TBC1D9B, TCN2, TDP2, TGFBR1, TIMP2, TLN1, TLR4, TMED10, TMED7, TMEM138, TMEM37, TMEM59, TMEM86A, TMSB4X, TMT1A, TNFSF13, TNPO1, TNS1, TPCN1, TPD52L2, TPMT, TPP1, TREM2, TRIM14, TRIP6, TSPAN14, TSPAN17, TSPAN4, TTYH3, TUBA1B, TUBGCP2, TYMP, TYROBP, UCP2, UROD, USF2, USP10, VAC14, VAT1, VEGFB, VPS41, VPS8, VSIG4, VTI1B, WASF2, WDR1, WDR11, WDR37, WDR45B, YWHAH, ZDHHC7, ZFYVE26, ZMYND8, ZNF106, ZYG11B

Column: 41467_2026_76814_MOESM4_ESM.xlsx-TREM2_macrophage_gene_signa-Unnamed_26
Genes (137): ADIRF, AIF1, AP2S1, APLP2, ARHGAP18, ARPC1B, ASAH1, ATP5F1E, ATP5ME, ATP6V1F, BLVRA, BLVRB, BST2, C1QA, C1QB, C1QC, CALM2, CCL13, CCL18, CCL2, CD14, CD163, CD36, CD59, CD63, CD68, CEBPB, CFD, CLEC2B, CLTA, COMT, COX6C, CSF1R, CST3, CSTB, CTSB, CTSC, CTSD, CTSL, CTSZ, CYBA, CYBB, DAB2, DSTN, DYNLL1, ELOB, EMB, EMP1, EMP3, F13A1, FCER1G, FCGR2B, FCGRT, FOLR2, FTL, GAS6, GGTA1, GLUL, GMFG, GPX1, GRN, HCST, HMOX1, HNMT, HSP90AA1, HSP90B1, HSPB1, IFI16, IFITM2, IFITM3, ITM2B, LAMP1, LAMTOR4, LGMN, LILRB5, LY96, MAF, MAFB, MARCO, MEF2C, MGST3, MRC1, MS4A4A, MS4A6A, MS4A7, NDUFB1, NDUFB2, NICOL1, NPC2, PEBP1, PET100, PFDN5, PLD3, PLTP, PMP22, POLR2L, PSAP, PTMA, PYCARD, RGL1, RNASE1, RNASET2, RNF130, RPL15, RPL19, RPL26, RPL27, RPL35A, RPL9, RPS14, RPS27, RPS27A, S100A11, S100A4, S100A6, SELENOP, SERF2, SLIRP, SNX2, SNX6, STAB1, TGFBI, THRAP3, TMEM176B, TPT1, TSPAN4, TSPO, TXNIP, TYROBP, UBB, UQCR11, UQCRQ, VAMP8, VSIG4, YBX1, ZEB2, ZFP36L1

Column: 41467_2026_76814_MOESM4_ESM.xlsx-TREM2_macrophage_gene_signa-Unnamed_27
Genes (287): A2M, ABL2, ABRACL, ACAA2, ACOT13, ACP1, ACP5, ADH5, ALDH3B1, ALDOA, ALG3, ANAPC11, AP2M1, AP2S1, APBB1IP, APLP2, APOC1, APOE, AQP9, ARF1, ARID5B, ASAH1, ATG7, ATP13A3, ATP6AP1, ATP6AP2, ATP6V1B2, ATP6V1F, ATP6V1G1, ATP6V1H, B3GNT2, BCAP31, BLVRB, BRI3, BSG, BUD31, C5AR1, CALM3, CCRL2, CD151, CD276, CD36, CD82, CD84, CD9, CEBPB, CHI3L1, CHST11, CLEC11A, CLN8, CMTM3, COPE, CPM, CPQ, CRABP2, CREG1, CSNK1A1, CSTB, CTSA, CTSB, CTSD, CTSS, CXXC5, CYFIP1, CYP1B1, CYP27A1, CYSTM1, DAD1, DBI, DCXR, DDRGK1, DEF8, DENND4C, DGCR6L, DICER1, DNAJC9, DNPH1, DRAM2, ECM1, EMILIN2, ENG, EPB41L2, EVL, FABP3, FABP4, FABP5, FAM20C, FBP1, FCGR3A, FDPS, FDX1, FEM1B, FERMT3, FGR, FKBP8, FTL, G6PD, GAA, GCHFR, GEM, GGCT, GLUL, GM2A, GPAA1, GPC4, GPNMB, GPX1, GRN, GSTO1, GTF3A, GUSB, GYPC, HEXB, HM13, HMG20B, HMGA1, HNRNPM, HPCAL1, HSD3B7, IDH1, ITGB1BP1, ITGB2, ITGB5, KCNAB2, KIAA0930, LAMP1, LAMTOR1, LEPROT, LGALS3, LGALS9, LILRB4, LIMS1, LIPA, LRP1, LRPAP1, LRRC59, LY86, LYRM2, LYSET, MAFG, MAPKAP1, MATK, MDH1, MFSD12, MGLL, MGST1, MGST3, MIEN1, MITF, MMP14, MMP9, MPC1, MPC2, MPG, MPP1, MRAS, MRPL15, MRPS14, MRPS35, MRTO4, MS4A4A, MS4A7, MSR1, MYDGF, NAA20, NAGK, NCEH1, NDUFB9, NEK6, NELFE, NENF, NFU1, NOP10, NPC2, NPL, NR1H3, NTAN1, NUBP1, NUMB, OAS1, OS9, P2RX4, PAPSS1, PARVB, PBDC1, PDE4DIP, PDE8A, PDXK, PGK1, PHLDA1, PIGT, PLA2G7, PLBD1, PLD3, PLIN2, PLXDC2, PNP, PPCS, PPP1R11, PRDX1, PRKX, PSAP, PSMB2, PTGER2, RAB13, RAB20, RAB4A, RALBP1, RAP1A, RARRES1, RBMS1, RDX, RER1, RGCC, RILPL2, RNF130, RNFT1, RPF1, RPN1, S100A11, S100A13, S100A9, SCAMP2, SCARB2, SCCPDH, SCP2, SCPEP1, SDC2, SDHAF2, SDHD, SDS, SH3GLB1, SIRPA, SLC15A3, SLC25A24, SLC31A1, SLC31A2, SLC52A2, SMAP1, SMIM3, SNAP29, SNAPIN, SNN, SNX5, SOD2, SORT1, SPARC, SPHK1, SPP1, SQSTM1, SRD5A3, SRM, STARD3, STOML2, TBC1D1, TCIRG1, TDP2, TEX264, TFRC, TIMP2, TIMP3, TLE1, TLN1, TMBIM1, TMED5, TMEM147, TMEM160, TMEM208, TMEM70, TOLLIP, TPD52L2, TREM2, TSC22D1, TTYH3, TWF2, TXNDC17, UBE2E2, UBE2J1, UPF3A, USE1, USF2, VAT1, VCP, VKORC1, ZCRB1, ZDHHC3, ZNF706

Column: 41467_2026_76814_MOESM4_ESM.xlsx-TREM2_macrophage_gene_signa-Unnamed_28
Genes (111): A2M, ABL2, AIF1, AKR1B1, ANXA2, APOC1, APOE, ATF3, C1QA, C1QB, C1QC, C3, CAPG, CCL20, CCL3, CCL4, CD14, CD163, CD74, CD81, CD83, CD9, CEBPD, CFD, CPM, CST3, CSTB, CTSB, CTSC, CTSD, CTSS, CTSZ, DAB2, EGR1, FCER1G, FCGR1A, FCGR2A, FCGR3A, FGL2, FOLR2, FOS, FOSB, FTL, GADD45B, GLUL, GPNMB, GPR183, GRN, GSN, HERPUD1, HLA-DMA, HLA-DMB, HLA-DQB1, HLA-DRA, HLA-DRB1, HMOX1, HSP90B1, HSPA1A, HSPA1B, HSPA5, HSPB1, ICAM1, IER3, IL1B, ITM2B, JUN, KCTD12, KLF4, LGALS1, LGALS3, LGMN, LIPA, LYZ, MAFB, MARCKS, MS4A4A, MS4A6A, MS4A7, MSR1, NFKBIA, NFKBIZ, NPC2, PDK4, PLAUR, PLD3, PLIN2, PLTP, PPP1R15A, PSAP, RHOB, RNASE1, RNASE6, RNASET2, S100A11, SAT1, SDS, SGK1, SLC40A1, SLCO2B1, SOD2, SPP1, TGFBI, TMEM176B, TNF, TREM2, TUBA1B, TYMP, TYROBP, VSIG4, YWHAH, ZFAND5

Column: 41467_2026_76814_MOESM4_ESM.xlsx-TREM2_macrophage_gene_signa-Unnamed_29
Genes (469): ABHD12, ABI3, ACP5, ACTB, ACTR2, ACTR3, ADAM10, ADAP2, AHNAK, AIF1, AKAP13, AKR1A1, AMD1, ANXA1, ANXA2, ANXA3, AP1S1, APLP2, APOBEC1, APOE, APRT, ARF3, ARF6, ARPC1B, ARPC3, ARPP19, ARRB2, ATG101, ATP5F1E, ATP5IF1, ATP5ME, ATP5MF, ATP5MGL, ATP6V0B, ATP6V1F, ATP6V1G1, ATRAID, AVPI1, AXL, B2M, BAK1, BASP1, BCAS3, BCL2A1, BLNK, BLVRA, BLVRB, BOLA2, BRD2, BRI3, BRK1, BST2, BTG1, C12orf57, C19orf38, C1QA, C1QB, C1QC, C1orf54, C3AR1, CAMK1, CCDC12, CCL27, CCL8, CCND2, CCNL1, CCR1, CCRL2, CD14, CD163, CD209, CD300A, CD300LF, CD38, CD3D, CD3G, CD44, CD47, CD52, CD7, CD72, CD74, CD81, CD84, CD86, CDK4, CEBPA, CEBPB, CEBPZOS, CELA1, CFP, CLEC10A, CLEC12A, CLEC4C, CLEC6A, CLK1, CLTA, CMTM7, CNDP2, COL1A1, COL1A2, COMMD3, CORO1B, COTL1, COX17, COX5A, COX6B1, COX6C, COX7C, CREG1, CRIP1, CSF1R, CSF2RA, CSF2RB, CSRNP1, CST3, CSTB, CTSA, CTSB, CTSC, CTSD, CTSH, CTSS, CTSZ, CX3CR1, CXCL16, CYBA, CYC1, CYP4F3, CYTH4, CYTIP, DCTN2, DCXR, DDX21, DDX5, DGKZ, DHRS3, DNAJB1, DRAM2, DTNBP1, DYNC1I2, EIF2S2, EIF6, ELMO1, EPS8, ERP29, EXOSC4, FABP5, FAU, FCER1G, FCGR2C, FCGR3B, FFAR4, FOSB, FOSL2, FOXP1, FRRS1, FTH1, FTL, FUCA2, FURIN, FUS, FYB1, GAPDH, GATM, GDE1, GDF15, GLS, GM2A, GNB2, GNG2, GNGT2, GPNMB, GPX1, GRN, GSN, GSTO1, GUSB, GZMH, H3-5, HACD4, HCK, HCST, HEBP1, HEXA, HEXB, HIGD1A, HILPDA, HK2, HLA-DMA, HLA-DMB, HLA-DQB1, HMGB1, HMOX2, HNRNPA0, HNRNPM, HSPA1A, HSPA1B, ID3, IDH3G, IER5, IFNAR2, IFRD1, IGSF6, IKBKB, IL10RB, IL18BP, IRF2BP2, ITGB5, ITGB7, ITM2B, JUND, KDM6B, KIAA0040, KLF2, KLRB1, KLRD1, KLRK1, KRT15, LAMP1, LAMTOR1, LAPTM4A, LGALS1, LGALS3BP, LGALS9, LGMN, LIPA, LMNA, LMO1, LMO4, LPAR6, LPCAT2, LRRC25, LSM5, LSP1, LST1, LUC7L2, LY86, LY96, LYZ, MACF1, MAF1, MAP2K2, MBNL1, MGST1, MILR1, MPEG1, MRPL17, MRPL23, MRPL36, MRPL52, MRPS18C, MRPS21, MS4A6E, MS4A7, MSR1, MSRB1, MT-ATP8, MT-ND3, MT-ND4L, MT2A, NAAA, NAGA, NAP1L1, NAPA, NAPSA, NCF1, NDUFA1, NDUFA2, NDUFA3, NDUFA5, NDUFA6, NDUFA8, NFE2L2, NFKBIA, NINJ1, NKG7, NME2, NPC2, NR4A2, NR4A3, NRAS, NSA2, NTPCR, OSM, OSTF1, P2RX4, P2RY6, PDCD4, PEDS1, PELI1, PFDN5, PIM1, PITPNA, PKIG, PKM, PLA2G15, PLA2G7, PLBD1, PLD3, PLD4, PLIN2, PLP2, PMAIP1, POLD4, POLR2L, PPCDC, PRCP, PRDX1, PRDX4, PRDX5, PSAP, PSMA1, PSMA5, PSMA6, PTGS1, PTPN22, PTPRC, PYCARD, RAB20, RAB7B, RAP1B, RAPSN, RCBTB2, REL, RETNLB, RGCC, RGS1, RGS10, RILPL2, RNASE3, RNASE4, RNF7, RNH1, RPL13, RPL15, RPL22, RPL23A, RPL26, RPL27, RPL28, RPL30, RPL34, RPL35, RPL35A, RPL36, RPL36A, RPL37, RPL37A, RPL38, RPL39, RPL6, RPLP0, RPLP1, RPLP2, RPS15, RPS15A, RPS20, RPS21, RPS24, RPS25, RPS27, RPS28, RPS29, RRAGC, RTCB, RTN3, RTP4, S100A10, S100A11, S100A13, S100A4, S100A6, SAMSN1, SAT1, SCAMP2, SDC4, SDCBP, SDHB, SEC61G, SEC62, SELPLG, SERPINB6, SGMS1, SH3GLB1, SIRPA, SKIL, SLA, SLC11A1, SLC25A5, SLC3A2, SLC40A1, SMIM29, SMPDL3A, SNRPG, SNX20, SNX3, SNX5, SOD1, SON, SPARC, SPG21, SSU72, SUB1, SUSD3, SYNGR1, TAGLN2, TALDO1, TBCA, TBL1XR1, TBXAS1, TCN2, TEX261, TF, TGFBR1, TGM2, THY1, TIFA, TIPE2, TM6SF1, TMBIM4, TMBIM6, TMCC3, TMED10, TMEM106A, TMEM119, TMEM14C, TMEM192, TMEM256, TMEM258, TMEM37, TMEM59, TMEM86A, TMEM9B, TNFAIP3, TNFSF12, TNIP3, TOMM7, TPD52, TPST2, TRA2B, TREM2, TSC22D3, TUBA1A, TUBA1B, TXNIP, TYROBP, U2AF1, U2AF1L4, UBA52, UBE2A, UBXN1, UNC93B1, UQCR10, UQCR11, UQCRH, UQCRQ, VAMP8, VCAM1, VIM, VSIR, WDR89, YBX1, YBX3, YPEL3, YWHAZ, ZFP36L1, ZFP36L2, ZYX

Column: 41467_2026_76814_MOESM4_ESM.xlsx-TREM2_macrophage_gene_signa-Unnamed_30
Genes (597): ABCA1, ABCC3, ABCG1, ABCG2, ABHD12, ABI3, ABR, ABRACL, ACP2, ACP5, ACTB, ACTG1, ACTN1, ACTR3, ACVRL1, ADAM10, ADAM17, ADAP2, ADGRE1, ADGRE5, ADSS1, AIF1, AKR1A1, ALDH3B1, ALDOA, ALOX5AP, ANO6, ANXA1, ANXA2, ANXA3, AP1S2, APBB1IP, APOBEC1, APOC1, APOE, APRT, ARAP1, ARHGAP17, ARHGAP19, ARHGAP25, ARL11, ARL4C, ARL5C, ARPC1B, ARPC2, ARPC3, ARPC4, ARPC5, ARRB2, ASAH1, ASPH, ATF3, ATOX1, ATP13A2, ATP1A1, ATP2B1, ATP6AP2, ATP6V0B, ATP6V0D1, ATP6V0E1, ATP6V1A, ATP6V1B2, ATP6V1E1, ATP6V1F, ATP6V1G1, ATP8A1, AXL, B2M, BASP1, BATF3, BCL2A1, BIN2, BIN3, BLVRA, BLVRB, BRI3, BRK1, C19orf38, C19orf53, C1QA, C1QB, C1QC, C1orf54, C3AR1, C5AR1, C6orf62, CADM1, CALR, CAMK1D, CAP1, CAPG, CAPZA2, CAPZB, CARD19, CCDC12, CCDC50, CCDC88A, CCL23, CCL24, CCL3, CCL4, CCR2, CCR5, CCRL2, CD14, CD180, CD300A, CD300C, CD300LB, CD300LD, CD302, CD44, CD48, CD52, CD53, CD5L, CD72, CD74, CD81, CD83, CD84, CD86, CD9, CDC42, CDK2AP2, CEBPA, CEBPB, CELA1, CEPT1, CERS6, CFL1, CFP, CHMP4B, CKB, CLEC12A, CLEC1B, CLEC4A, CLEC4C, CLEC4F, CLEC6A, CLN8, CLTA, CMKLR1, CMPK1, CMTM7, CNDP2, COLGALT1, CORO1A, CORO1B, COTL1, COX5A, CPQ, CREG1, CRIP1, CRLF2, CSF1R, CSF2RA, CSF2RB, CSF3R, CST3, CSTB, CTSA, CTSB, CTSC, CTSD, CTSH, CTSS, CTSZ, CX3CR1, CXCL16, CYBA, CYBB, CYFIP1, CYP4F3, CYTH4, DAGLB, DAPK1, DCK, DDHD1, DHRS1, DMPK, DNASE2, DNMT3A, DOCK10, DOK2, DOK3, DRAM2, EFHD2, EHBP1L1, EHD1, EHD4, EIF4A1, EIF4EBP1, EMILIN2, EMP3, ENO1, ENTPD1, ERP29, ESD, EVI2A, EVL, FABP7, FAM174A, FAM234A, FCER1G, FCGR2C, FCGR3B, FERMT3, FES, FGD2, FGD4, FGR, FILIP1L, FLNA, FOLR2, FOS, FRMD4B, FTH1, FTL, FUCA1, FUCA2, FYB1, G6PD, GABARAP, GADD45B, GADD45G, GAPDH, GLTP, GM2A, GNB2, GNGT2, GNS, GPNMB, GPR35, GPR65, GPSM3, GPX1, GRB2, GRK2, GRN, GSAP, GSR, GSTO1, GUSB, HACD4, HAUS8, HCK, HCLS1, HEBP1, HEXA, HEXB, HFE, HK2, HK3, HLA-DMA, HLA-DMB, HLA-DQB1, HMOX1, HMOX2, HP, HPCAL1, HPGD, HPGDS, HS6ST1, HSD17B4, HSPA1A, HSPA1B, HSPA5, HSPA8, IDH1, IER3, IER5, IFI16, IFI30, IFITM3, IFNAR2, IFNGR1, IFNGR2, IGF1, IGSF6, IGSF8, IL10RA, IL10RB, IL17RA, IL18, IL18BP, IL1B, IL1RN, IL6R, INPP5D, IQGAP1, IRF5, IRF7, IRF8, ITGAL, ITGAM, ITGAV, ITGAX, ITGB2, ITGB5, ITM2B, ITM2C, KCTD12, KDM7A, KIAA0930, LACC1, LAMP1, LAMTOR1, LAMTOR4, LAPTM5, LCP1, LCP2, LDHA, LGALS3, LGALS3BP, LGMN, LILRA5, LILRB4, LIPA, LITAF, LPCAT2, LPXN, LRP1, LRRC25, LST1, LY6E, LY86, LY9, LYN, LYZ, M6PR, MADD, MAFB, MAPKAPK2, MARCKS, MCL1, MERTK, METRNL, MIF, MILR1, MOSPD2, MPEG1, MPP1, MRPL33, MS4A4E, MS4A6E, MS4A7, MSRB1, MTPN, MYD88, MYL12A, MYL12B, MYO1F, MYO9A, MYO9B, MYOF, NAAA, NADK, NAMPT, NAPSA, NCEH1, NCF1, NCF2, NCF4, NEU1, NFAM1, NFE2L2, NFKBIA, NFKBIZ, NINJ1, NIPA2, NPC2, NPTN, NR1H3, NR4A1, NRROS, NTPCR, NUPR1, OAS1, OGFRL1, OSTF1, P2RX4, P2RY6, PAOX, PAQR9, PCYOX1, PDLIM4, PEPD, PFN1, PGAM1, PGAP2, PGD, PICALM, PID1, PKIB, PKM, PLA2G15, PLA2G7, PLAC8, PLAUR, PLBD1, PLD3, PLD4, PLEK, PLEKHB2, PLEKHM2, PLEKHO1, PLEKHO2, PLIN2, PLTP, PLXNB2, PMAIP1, POLD4, POMP, POU2F2, PPFIA4, PPT1, PPT2, PRCP, PRDX1, PRDX2, PRDX5, PRKCD, PSAP, PSMA6, PSMA7, PSMB10, PSMB6, PSME2, PTAFR, PTGS1, PTP4A2, PTPN1, PTPN6, PTPRE, PTPRJ, PYCARD, PYGL, RAB20, RAB7B, RAP1A, RAP1B, RAP2B, RASA4, RASGEF1B, RASSF4, RBM47, RCAN1, RCBTB2, REEP5, RGS1, RGS10, RGS2, RHOA, RHOG, RILPL2, RNASE3, RNF13, RNF130, RNF149, RNF19B, RNH1, RNPEP, RRBP1, RTN3, RTN4, RTP4, RUFY3, S100A4, S100A6, SAMHD1, SAMSN1, SAP30, SAT1, SCAMP2, SCIMP, SDC3, SDCBP, SDF2L1, SDHB, SELENOS, SERPINB6, SGPL1, SH3BGRL, SH3BGRL3, SH3BP2, SH3GLB1, SHTN1, SIGLEC8, SIRPA, SIRPG, SKAP2, SKIL, SLAMF8, SLAMF9, SLC11A1, SLC15A3, SLC16A10, SLC25A5, SLC29A3, SLC37A2, SLC40A1, SLC6A6, SLC7A8, SLC8B1, SLFN12, SMPDL3A, SNX10, SNX20, SNX5, SOAT1, SOD2, SOWAHC, SPG21, SPI1, SPPL2A, SRSF9, ST3GAL5, STAT1, STK10, STOM, STX7, STXBP2, SYK, SYNGR2, TALDO1, TBXAS1, TCF7L2, TCIRG1, TEP1, TF, TGFBI, TGFBR1, TGIF1, TGM2, THEMIS2, TIFAB, TIMP2, TIPE2, TKT, TLR2, TLR7, TM6SF1, TMCC1, TMEM141, TMEM14C, TMEM176A, TMEM176B, TMEM37, TMEM38B, TMEM50A, TMEM51, TMEM86A, TMSB4X, TNFAIP2, TNFAIP8, TNFRSF11A, TNFRSF1B, TNFRSF21, TOR3A, TPD52, TPI1, TRAFD1, TREM2, TREML4, TRIM5, TRPM2, TRPS1, TSPO, TUBA1C, TUBB6, TXN, TXNRD1, TYROBP, UAP1L1, UBE2F, UBE2L3, UCP2, UNC93B1, USP12, VAMP8, VAV1, VCAM1, VDAC2, VIM, VMP1, VSIG4, VSIR, WDFY3, YBX1, YWHAG, YWHAH, ZBP1, ZEB2, ZFAND5, ZFP36, ZNF703

Column: 41467_2026_76814_MOESM4_ESM.xlsx-TREM2_macrophage_gene_signa-Unnamed_31
Genes (352): A2M, ABCA6, ABCC3, ABCG1, ABHD14A, ACAT1, ACE, ACO1, ACOT2, ACOT7, ACP2, ACSF2, ACVRL1, ACY1, ADAMDEC1, ADH5, ADORA3, AIFM2, AKIP1, AKR1B1, ALDH7A1, ALG1, ALG8, ALOX5AP, ANKH, ANO10, ANXA4, AP2A2, APIP, APMAP, APOC1, APOC2, APOE, AQP3, ARHGAP18, ARHGEF10L, ARL2, ARMCX1, ASPH, ATIC, ATP2C1, B3GNT7, BDH2, BHLHE41, BLNK, BNIP3, BOLA3, BSCL2, C1QA, C1QB, C1QC, C2, C3, CA11, CACNA2D4, CADM1, CALU, CBLB, CCDC25, CCL18, CCL4, CCND1, CD163, CD209, CD276, CD59, CD81, CD84, CD9, CDCA7L, CDK4, CDKN2AIP, CH25H, CHID1, CISD3, CLDN7, CLEC11A, CLN5, CMKLR1, CNRIP1, COA6, COLEC12, COMMD4, CPM, CREG1, CRYL1, CTSK, CUTA, CXCL5, CYB5A, CYB5R1, CYBRD1, DAB2, DBNDD2, DCTN2, DERA, DKK2, DNASE2, DNPH1, DSTN, DYNLT3, DYRK4, ECHDC2, ECI2, ECM1, EEF2K, EGR2, EMP2, ENO2, ENPP2, ENPP4, EPAS1, EPB41L2, EPS8, ETV5, F13A1, FABP3, FAM20A, FARP1, FCHO2, FGD5, FKBP9, FN1, FOLR2, FRMD4A, FRMD4B, FUCA1, GAL3ST4, GALC, GALM, GATM, GCHFR, GCSH, GDE1, GGH, GMNN, GNPDA1, GOT2, GPNMB, GPX3, GTF3C1, HACL2, HADH, HAUS1, HCFC1R1, HIBADH, HNMT, HPGDS, HSD17B12, HSD17B14, HSD3B7, ICA1, ID3, IDH1, IFT122, IGSF21, IL18, IL2RA, IL7R, INF2, ITGB5, KCNMA1, KLHDC8B, LAMB2, LGALS3BP, LHFPL2, LMAN1, LPAR5, LPIN3, LXN, LYSET, LYVE1, MAD2L1, MAF, MAGED2, MAN1B1, MAPK13, MCM4, MDH1, ME1, MERTK, METTL5, MGAT4A, MGST3, MITF, MMP12, MMP14, MMP2, MMP9, MPC2, MPZL1, MRAS, MRC1, MRFAP1L1, MRPL15, MRPL17, MRPL27, MRPL40, MS4A4A, MSR1, MT1E, MT1F, MT1G, MT1H, MT1M, MT1X, MTFP1, MTHFD1, MYO1C, MYO7A, NBL1, NCEH1, NCK1, NEU1, NIT2, NLN, NMRK1, NPL, NR1H3, NRP1, NRP2, NTAN1, NUCB2, NUPR1, OLFML2B, P4HA2, PCBD1, PCCB, PCK2, PDCD1LG2, PDE4DIP, PDLIM4, PDPN, PDZD11, PEBP1, PEPD, PIK3IP1, PLA2G15, PLAU, PLD3, PLEK2, PLOD1, PLTP, PLXNA1, PLXND1, PMP22, POMT1, PON2, PPIC, PRDX2, PRDX4, PROCR, PROS1, PRPS2, PRPSAP1, PSMB5, PTGR1, PTGS1, PTPMT1, PTPRM, PTPRO, RAB13, REXO2, RGS16, RNASE1, RND3, S1PR1, SCARB1, SCCPDH, SCD, SCOC, SDC3, SEC22C, SERPINF1, SERPINH1, SIGMAR1, SLAMF8, SLC11A2, SLC17A9, SLC1A3, SLC29A1, SLC29A3, SLC2A5, SLC31A1, SLC37A2, SLC37A4, SLC38A6, SLC38A7, SLC39A13, SLC7A8, SLCO2B1, SMIM19, SMIM20, SMPDL3A, SMYD2, SNX24, SORBS3, SPARC, SPIN1, SPP1, SPR, SPRED1, STEAP3, STMN1, STOM, SUCLG2, SULT1C2, SYNE1, SYPL1, SYT11, TCEAL8, TFPT, THEM6, TK1, TM6SF1, TMED3, TMEM106B, TMEM106C, TMEM176A, TMEM176B, TMEM37, TMEM53, TMEM70, TMEM86A, TMEM9, TNS1, TNS3, TP53I11, TPGS2, TRAP1, TREM2, TSC22D1, TSFM, TSPAN15, TSPAN3, TSPAN4, TTC38, TUBG1, TYMS, UACA, UBL4A, UBR7, UQCC5, UROD, VAT1, VMO1, VSIG4, WFS1, WLS, ZDHHC12, ZFYVE21, ZWINT

Column: 41467_2026_76814_MOESM4_ESM.xlsx-TREM2_macrophage_gene_signa-Unnamed_32
Genes (42): A2M, ACP2, APOC1, APOE, ARID5B, ARMC9, CCR3, CHI3L1, CRYAB, CYP1B1, CYP27A1, DVL3, FABP4, FAM20C, FBP1, GMPR, GPC4, IPO13, ITGB5, JAGN1, KCTD7, LIPA, MATK, NR1H3, PIM1, PLA2G7, PPARG, PRKAR1B, PTGER2, RAB20, RARRES1, S100A9, SLC22A17, SLC25A13, SMIM3, SPP1, SYNGR1, TLE1, TMEM138, TREM2, TSC22D1, VTN

Column: 41467_2026_76814_MOESM4_ESM.xlsx-TREM2_macrophage_gene_signa-Unnamed_33
Genes (349): ABCA1, ABCC5, ABCG1, ABCG2, ABHD12, ABLIM3, ACP5, ACSM5, ADAMTS2, ADORA3, AIFM2, AK1, ALDH1A1, ALDH4A1, AMDHD2, ANGPTL4, ANK2, ANKRD29, ANXA4, AP1B1, AP2A2, APOC1, APOE, APPL2, ARMC9, ASAH1, ATP6V0D2, B3GNT2, B3GNT7, BBS5, BCAT1, BCL2L1, BLVRB, BMP2, BNC2, C1S, C2, CABLES1, CALM3, CALU, CARD14, CAV1, CCDC106, CCDC141, CCDC80, CCDC89, CCL18, CCL2, CCND1, CD200R1, CD209, CD22, CD276, CD28, CD59, CELSR1, CHRNB4, CHST13, CHST7, CIPC, CLN6, CMBL, CNRIP1, COLEC12, CR1, CREG1, CRHBP, CRYBB1, CTSB, CTSD, CXCL12, CYFIP1, CYP19A1, DAB2, DACT1, DCN, DCSTAMP, DENND2D, DENND4C, DEXI, DHDH, DHRS3, DNAJC5B, DNASE2, DOCK4, DOCK6, EDNRB, EEPD1, EGFL7, ELL2, EMP1, ENPP2, ENPP4, EPAS1, EPB41L1, EPDR1, EPHX1, EYA2, FABP3, FABP4, FABP5, FAH, FAM174B, FAM20C, FAM89A, FBLN5, FEZ1, FGF13, FNIP2, FOLR2, FRMD4A, FSCN1, FTL, FUCA1, FXYD6, GALM, GBA1, GCLM, GDF15, GLMP, GLUL, GM2A, GNG11, GNG12, GNPDA1, GPER1, GPNMB, GPR85, GPRASP3, GPX3, GRAMD4, GREB1, GSDMA, GSTM4, GTF2IRD1, GYPC, HAMP, HES1, HHIPL1, HMOX1, HOXB5, HOXB6, HOXB7, HOXB8, HPGDS, HRH1, HS3ST2, HSD17B14, HSD3B7, HSF4, IDH1, IFITM10, IGF1, IGF2BP3, IGFBP4, IL2RA, ITGA9, ITGB5, ITLN1, ITSN1, JAKMIP2, KCNJ5, KCNMA1, KITLG, KLHDC8B, LAMP1, LGI2, LGMN, LHFPL2, LIPA, LMTK1, LONRF3, LRP12, LRRC2, LRRC39, LSR, MAF, MALL, MAMDC2, MAN1C1, MAPK13, MCOLN1, ME1, ME2, MEGF10, MERTK, MFHAS1, MGAT4A, MGLL, MITF, MMD, MPP1, MPPED2, MRO, MT1G, MTSS1, MTUS1, MYO7A, NAGLU, NCEH1, NDFIP2, NEURL2, NINJ1, NOL3, NPC1, NPL, NQO1, NR1H3, NRP1, NRP2, NUPR1, OAZ3, OSGIN1, OTOA, P2RY1, PAFAH2, PALS1, PC, PEPD, PER3, PEX11G, PGBD1, PI4K2A, PIR, PITHD1, PKD2L1, PLA2G15, PLA2G7, PLA2R1, PLAU, PLD1, PLD3, PLD6, PLIN2, PLPP3, PLTP, PLXND1, PMFBP1, PMP22, PPARG, PPIC, PPP1R14C, PRELID3A, PRLR, PRR5, PRR5L, PTCRA, PTPRM, RAB20, RAB3IL1, RAB42, RARRES1, RASGRP3, RASL10A, RBP1, RBP4, RENBP, RGCC, RGL1, RGL3, RHBDD3, RHOU, RIMS3, RNASE1, RND3, RNF150, RPS6KA2, RRAGD, S1PR1, SCAMP5, SCARB1, SCARB2, SCIN, SDC3, SDS, SDSL, SFMBT2, SGK1, SGPL1, SGTB, SH3GL1, SHB, SIGLEC1, SLC18B1, SLC1A3, SLC22A23, SLC23A2, SLC25A34, SLC26A11, SLC2A5, SLC2A8, SLC36A1, SLC38A6, SLC38A7, SLC40A1, SLC46A1, SLC48A1, SLC7A11, SLC7A8, SLCO2B1, SMPDL3A, SNX24, SNX8, SORBS3, SPARC, SPINK6, SPIRE1, SPP1, SPTBN5, SPTLC3, STAB1, STARD13, SUCNR1, SULT1C2, SV2B, TBC1D2, TBX1, TDP2, TECTA, TESK2, TEX14, TFAP2C, TFCP2L1, TGFB2, TM4SF19, TMEM37, TMIGD3, TNFRSF21, TNS1, TNS3, TREM2, TREML1, TRIM47, TSPAN13, TSPAN4, TTN, TTYH3, TUBB2A, TWF1, UAP1L1, UCP2, UGCG, VAT1, VCAM1, VEGFB, VWA5A, ZC3H12C, ZFYVE26, ZNF358
